Paper: PMC12491267
Source: Rummagene, which extracts columns of genes from supplementary tables. Genes are given as human symbols even where the study used another organism, and not in the table's order.

Column: fphys-16-1651079.nxml-TABLE_2-Gene_name
Genes (39): ABCC5, ANGPTL4, APLN, ARRDC2, CEBPB, CILP2, COL10A1, DGAT2, DUSP15, FAM13A, FBXO32, FGF23, FMOD, GLUL, KLHL38, LCAT, LIF, MAP3K15, MFSD2A, MSTN, MUSTN1, MYL3, PDK4, PERM1, PFKFB3, PM20D2, PPDPFL, PPP1R3B, RHOBTB3, SESN1, SH3BP4, SLC19A2, SLC25A25, SOCS3, STOML3, THBS4, TNMD, TRIM63, UCP3

Column: fphys-16-1651079.nxml-TABLE_4-ID
Genes (18): ADAMTS1, ARRDC2, BCL2L14, BEST3, C2CD4A, CEBPB, CPNE4, CSRP3, FHL1, GLUL, MT-ND4L, MUSTN1, PIK3R6, RGS2, SESN1, TBPL2, WBP1L, ZBTB16
